Source: Rummagene, which extracts columns of genes from supplementary tables. Genes are given as human symbols even where the study used another organism, and not in the table's order.

Genes (43): ATAD2, BLM, BRIP1, CASP8AP2, CCNE2, CDC45, CDC6, CDCA7, CENPU, CHAF1B, CLSPN, DSCC1, DTL, E2F8, EXO1, FEN1, GINS2, GMNN, HELLS, MCM2, MCM4, MCM5, MCM6, MSH2, NASP, PCNA, POLA1, POLD3, PRIM1, RAD51, RAD51AP1, RFC2, RPA2, RRM1, RRM2, SLBP, TIPIN, TYMS, UBR7, UHRF1, UNG, USP1, WDR76
Column: Table1.xlsx-Table_S1-Table_S1_Genes_for_CellCycleScoring

Genes (54): ANLN, ANP32E, AURKA, AURKB, BIRC5, BUB1, CBX5, CCNB2, CDC20, CDC25C, CDCA2, CDCA3, CDCA8, CDK1, CENPA, CENPE, CENPF, CKAP2, CKAP2L, CKAP5, CKS1B, CKS2, CTCF, DLGAP5, ECT2, G2E3, GAS2L3, GTSE1, HJURP, HMGB2, HMMR, JPT1, KIF11, KIF20B, KIF23, KIF2C, LBR, MKI67, NCAPD2, NDC80, NEK2, NUF2, NUSAP1, PIMREG, PSRC1, RANGAP1, SMC4, TACC3, TMPO, TOP2A, TPX2, TTK, TUBB4B, UBE2C
Column: Table1.xlsx-Table_S1-Unnamed_1

Genes (36): AQP3, CD36, HRH1, HRH2, LDLR, P2RY14, PPARA, PTGDR, PTGER2, PTGER4, RARA, RBP1, RORA, RXRA, S1PR1, SLC11A2, SLC1A5, SLC2A3, SLC35F5, SLC38A1, SLC38A2, SLC38A5, SLC3A2, SLC40A1, SLC43A2, SLC44A1, SLC44A2, SLC6A1, SLC6A14, SLC6A6, SLC6A8, SLC7A5, SLC7A6, SLC7A7, SLCO2A1, TFRC
Column: Table1.xlsx-Table_S4-Unnamed_4

Genes (11): ATP1A3, BICDL1, CD8A, CD8B, CRTAM, DTHD1, EOMES, GZMK, KLRK1, RTP5, SH2D1A
Column: Table1.xlsx-Table_S6-Unnamed_1

Genes (13): CA6, CD8A, CD8B, FXYD2, GPR55, IL2, KLRK1, NELL2, PAGE5, PGLYRP2, REG4, THEMIS, ZNF683
Column: Table1.xlsx-Table_S6-Unnamed_2

Genes (13): CCL5, CD8A, CD8B, CPNE7, CRTAM, CXCR6, GZMK, IFNG, LAG3, PDCD1, SLC4A10, TNIP3, ZNF683
Column: Table1.xlsx-Table_S6-Unnamed_4

Genes (16): CXCR1, FGFBP2, IL18RAP, KIR2DL1, KIR2DL3, KIR3DL1, KLRF1, KRT73, LAIR2, LGALS9B, LIM2, LINGO2, MLC1, MYOM2, SH2D1B, ZMAT4
Column: Table1.xlsx-Table_S6-Unnamed_7

Genes (16): CDK15, CMA1, CPA3, CTSG, GATA1, GCSAML, HDC, MS4A2, MS4A3, SLC18A2, SLC8A3, SPACA9, TPSAB1, TPSB2, TPSD1, TPSG1
Column: Table1.xlsx-Table_S6-Unnamed_9

Genes (14): CASP5, CD1B, CD1E, CD300E, CLEC4D, CLEC5A, FCAR, FCGR1A, FCN1, MEFV, RNASE2, S100A12, SDS, VSTM1
Column: Table1.xlsx-Table_S6-Unnamed_10

Genes (12): ASPDH, CLCA4, GPR62, HAPLN2, HEPACAM, KCTD4, NKX6-2, OPALIN, POU3F3, RASGEF1C, STMN4, TMEM235
Column: Table1.xlsx-Table_S6-Unnamed_11

Genes (15): ADGRG3, CIMAP2, CXCR1, FGFBP2, GNLY, KIR2DL4, KIR3DL2, KLRC1, KLRC2, KLRD1, KLRF1, KRT81, NCR1, PRSS57, SPTSSB
Column: Table1.xlsx-Table_S6-Unnamed_12

Genes (16): ACKR1, CCL14, CDH5, CLDN5, CLEC14A, EMCN, FCN3, MYCT1, OTC, ROBO4, SELE, SOX17, SOX18, STAB2, TEK, VWF
Column: Table1.xlsx-Table_S6-Unnamed_13

Genes (15): ABCA13, HAND1, HHLA2, KRT20, LOC102724197, MAGEA3, MUC15, NPPB, ODAM, ONECUT1, ORM1, PLA2G3, PTPRT, RP1, SPRR3
Column: Table1.xlsx-Table_S6-Unnamed_14

Genes (17): ADH1B, ANGPTL7, ASPN, CASQ2, CBLN4, CCL11, CNTFR, CSDC2, DCN, F10, LRFN5, NODAL, PLPPR4, RSPO1, SFRP2, SFRP4, TBX5
Column: Table1.xlsx-Table_S6-Unnamed_15

Genes (12): BLK, CD19, CD79A, COL19A1, FCER2, FCRL1, FCRLA, GUCY2C, MS4A1, PAX5, TNFRSF13C, VPREB3
Column: Table1.xlsx-Table_S6-Unnamed_16

Genes (14): CLEC4C, CUX2, DRD4, FAM221B, LILRA4, LRRC26, NLRP7, PACSIN1, PTCRA, SCT, SHD, SLC12A3, SLC32A1, TMEM210
Column: Table1.xlsx-Table_S6-Unnamed_17

Genes (39): CCR7, CD14, CD19, CD2, CD3D, CD3E, CD3G, CD4, CD68, CD79A, CD8A, CD8B, CDH1, CLDN11, CLDN5, DCN, DERL3, EPCAM, FCGR3A, GATA2, IL7R, JCHAIN, KIT, KLRB1, KLRF1, KRT19, LILRA4, LYZ, MOG, MS4A1, MS4A2, MZB1, NKG7, PECAM1, PTPRC, SSR4, TPSAB1, VWF, XBP1
Column: Image1.pdf-0-Unnamed_0

Genes (12): CX3CR1, DNAJB1, FCGR3A, IL32, KLRC2, MKI67, NCAM1, NFKBIA, NKG7, PTGDR, PTGDS, ZNF90
Column: Image1.pdf-12-KLRF1

Paper: PMC12138261
